Paper: PMC6478835
Gene lists read by software from the paper's tables and supplementary files (Rummagene). Names were converted to human gene symbols, whatever the organism studied; row order is not kept.

Column: 41598_2019_42686_MOESM3_ESM.xlsx-Supplementary_File_S2_List_of-Unnamed_1
Caption: high- versus low-diet bulls. At 16 wk, 96 genes were differentially expressed (Supplementary dataset **2**)  Dataset 2
Genes (95): CETN2 SCG2 TMEM150C IDH1 HMGCR DNER SARAF RNASE4 LPL ESRP1 RNF128 REX1BD TF PLA2R1 B4GALT1 PLIN3 CHST15 PDP2 ACSL4 SETD7 MAOA PNPO ENPP3 MVD TSPAN17 ELOVL6 LDLR ACSS3 SNTB1 SUOX RGN TM7SF2 KCNJ3 ERG28 FDFT1 FIBIN ALDH1L2 NPC1 PANK1 BCAT2 ARSK MGST1 ACAT2 SLC25A1 SLC23A2 JAK3 ACSS2 DLG3 NIBAN2 MCFD2 STARD13 TMEM97 NIBAN1 MRPL57 DCBLD2 NSDHL SLC31A1 GJA1 PCYT2 EPM2AIP1 DAPL1 CAPN6 TMEM117 HSD17B7 TFRC FDX1 BMP1 CPNE3 SQLE PRDX3 MSMO1 ERP27 WDFY2 ALDH1A1 NNT ADH6 P2RY1 ACLY MEGF9 HMGCS1 NAP1L5 SULT4A1 SRXN1 AMDHD1 SLC16A7 SLC35F5 AACS PRUNE2 CLIC4 IDI1 HSD17B12 CYP51A1 DKK2 ISCU ACTR3

Column: 41598_2019_42686_MOESM4_ESM.xlsx-Sup_file_S2_Low_vs_High_diet-Unnamed_1
Caption: change. At 24 wk, a total of 87 genes were differentially expressed (Supplementary dataset **3**)  Dataset 3
Genes (87): FKBP5 HMCN1 RTCB SLC30A4 RPS9 TFRC ASB2 PDZRN3 ABLIM2 AGO1 F13A1 HSD17B3 KRT8 RACK1 PPIP5K1 PDZD2 CYB5B PRELP AMH FAT3 SLC25A12 GHITM FGL2 RPS19 IRS4 AMMECR1 USP7 STYXL1 RAB27B RND3 ARHGAP22 SLC40A1 RNASE6 PLEKHB2 SDSL DPT HEPACAM HOGA1 PLEKHD1 SLC2A12 ZC2HC1B RTL9 ENPP1 FHOD3 KIF21B WDR72 TSPAN7 ADD3 SLC18A2 KLK1 ZNF536 DSEL FEZ1 KIRREL3 MPP2 CADPS GATM VGLL1 COL27A1 EPAS1 MEGF11 TDP2 ENPP5 KIRREL1 MCF2 SOBP CCL25 LRP3 ENTREP1 C1QTNF6 RASGEF1B ALDH1L2 THSD1 RAPGEF5 CA3 EFHD1 WSB2 ENPP3 MAP3K5 SFT2D2 PDK3 HIRIP3 GLUL NPC1L1 CCDC85C USP46 DLD

Column: 41598_2019_Article_42686.nxml--Abbreviation
Caption: PCR primer sequences were designed using National Center for Biotechnology and Information (NCBI) Primer blast1**3**  Primer sequences used for validation of differentially expressed genes in the testicular tissue of Holstein bull calvesGAPDHAMHHMGCRIRS4IGF-1RGJA1
Genes (5): AMH GAPDH HMGCR IRS4 GJA1
